Gene lists read by software from the paper's tables and supplementary files (Rummagene). Names were converted to human gene symbols, whatever the organism studied; row order is not kept.

Genes (18): GYPA, NCF1, CRYBB2, CYP21A2, HBA1, SBDS, PKD1, KRT17, IGLL1, CYP3A7, FOLR1, CFH, CYP11B2, GBA1, GH1, PRSS1, VWF, CD46
Column: v1.xml-TABLE_1-Acceptorgene

Paper: PMC2779867
